Source: Rummagene, which extracts columns of genes from supplementary tables. Genes are given as human symbols even where the study used another organism, and not in the table's order.

Genes (10): ABCB1, AGTR1, ALB, CYP2C9, IGF1R, LGALS3, MMP9, MPO, TNF, XDH
Column: dddt-19-6965.nxml-Table_4-Name

Paper: PMC12357559
